Paper: PMC7215285
Source: Rummagene, which extracts columns of genes from supplementary tables. Genes are given as human symbols even where the study used another organism, and not in the table's order.

Column: ijms-21-02774.nxml--Downstream_Direct_Targets
Caption: are EGFR, MET, PI3K/Akt/mTOR, Ras/Raf/Mitogen-activated protein kinase/ERK kinase (MEK)/extracellular-signal-regulated kinase (ERK), and Wnt/β-catenin [187] (**Table 3**)  Non-coding RNAs that affect cell signaling and metabolic pathwaysPTENVHL, SDHEGFRMETSOS2KRASBID, NF1N.A.HMGB1GLUT1, HK2HIF1ANGLUT1PDK1KRAS, Wnt5a, MYCFZD2CCNB1Wnt5aFZD8DDX3MDM2TP53miR-17 ┤QKI-5miR-4302 ┤ZN121E2F1MYCmiR-635TRIM16
Genes (14): METTL3, VEGFA, CD274, PTPRU, TNFSF11, BCL2L11, HOXA5, TIMP2, TCEAL1, FOXO3, MT1G, IRF2, PTEN, APAF1

Column: ijms-21-02774.nxml--Targets
Genes (18): PDK1, MDM2, FZD8, MET, SLC2A1, HMGB1, HIF1AN, TRIM16, FZD2, DDX3X, EGFR, CCNB1, MYC, TP53, PTEN, SOS2, KRAS, E2F1
